Paper: PMC7092675
Source: Rummagene, which extracts columns of genes from supplementary tables. Genes are given as human symbols even where the study used another organism, and not in the table's order.

Column: 13041_2020_589_MOESM7_ESM.xlsx-DEG-Michael_Costigan
Caption: As shown in the expression heatmap of DEmRNA among **7**  Additional file 7: Table S4. Top 20 clusters with their representative enriched terms (one per cluster)
Genes (173): ADORA3 AIF1 ANXA3 APBB1IP APLN APOBEC1 ARHGAP25 ARHGDIB ARPC1B ATF3 AXL B2M BIN2 BSN BTG1 C1QA C1QB C1QC C3 C4A CARD9 CCL13 CCR5 CD37 CD4 CD53 CD68 CDH23 CFH CHSY1 CLIC1 CMTM7 COIL COLGALT1 CORO1A CP CRACR2B CREG1 CSF1R CTSC CTSH CTSS CX3CR1 CXCL13 CXCL16 CYBA CYBB DUSP6 EHD4 FCGR2A FCGR2B FCGR3A FERMT3 FGFRL1 FXYD5 GBP2 GMFG GNS GPNMB GRN HCK HEXB HK2 HLA-DMA HLA-DMB HLA-E HLA-G ICAM1 ICOSLG IFI30 IFNGR1 IFNGR2 IL13RA1 IL17RA IL18 INPP5D IRF1 IRF8 ITGAM JPT1 KCTD12 KLHL6 KPNA2 LAPTM5 LCP1 LCP2 LGALS3BP LGMN LIMD2 LRG1 LY86 LYN LYZ MAN2B1 MAPKAPK3 MEF2C MOB1A MPEG1 MX2 MYD88 MYLIP NEK6 NFE2L2 NFKB1 NPC2 NRP1 NT5E OAF P2RY14 P2RY6 PARP14 PARP9 PDLIM4 PDPN PGGHG PLA2G4A PLAC8 PLEK PPP1R18 PRKCD PROS1 PSMB8 PSME1 PTPN1 PTPN18 PTPN6 PTPRC PYCARD PYGL RAC2 RAP1B RASA4 REG3A RGS10 RGS2 RNASET2 RPS4X RRM2 SCAMP2 SERPINB1 SH2B3 SIRPA SKAP2 SLA SLC7A7 SLCO2B1 SOAT1 SP110 SSH2 STAT1 STK10 SYNGR2 TEP1 TGFB1 TGFBR1 TIMP1 TMEM176A TMEM176B TNFRSF1A TNNC2 TPM3 TRAM1 TSPAN8 TSPO TYROBP UCP2 UGT1A6 VASP VAV1 VGF XIRP1 ZFP36L1 ZFP36L2
